Source: Rummagene, which extracts columns of genes from supplementary tables. Genes are given as human symbols even where the study used another organism, and not in the table's order.

Genes (85): ACTB ADGRE1 ADGRE3 ALOX5 ARHGEF2 ATP2B4 BOP1 BTBD3 CADM1 CAPN3 CCL2 CFLAR CTSS CXCL8 DDX18 DDX50 DNAJC13 DUT EDEM2 EIF3C EIF4EBP1 FADS1 FCER1G FOXK2 FUCA1 GALC GAS7 GCLC GNL3 HSD17B4 HSPA13 HSPA9 ID2 IGF1R IMPDH2 ITGAM ITGB2 ITGB3BP LARS1 LDHA LRP8 MAD2L1 MAPKAPK2 MCM2 MCM4 MCM6 MPO MS4A3 MT1X MYB MYC MYD88 NCF2 NCK2 NOLC1 NPC2 NSD2 OAZ1 ODC1 PAICS PDLIM5 PFDN5 PLEK POLR2F PTGS1 RAC1 RNF13 RRM2 S100P SAT1 SAXO6 SNAP23 SNAP29 SNU13 SRM SRPRB STAU1 SURF1 TCIRG1 TMEM97 TMSB10 TYROBP WDR12 XRCC6 YPEL5
Column: gb-2006-7-7-r61-S2.xls-Sheet2-ACTR1A
Caption: data file 1; an Excel file containing the LMF probe sequences (Additional data file **2**)  Additional data file 2The LMF probe sequences  Click here for file

Paper: PMC1779561
